Paper: PMC3700913
Source: Rummagene, which extracts columns of genes from supplementary tables. Genes are given as human symbols even where the study used another organism, and not in the table's order.

Column: ijn-8-2333.pdf-13-Unnamed_0
Genes (43): ATP2B1, C1GALT1C1, CCL3L1, CCL4, CCNB1IP1, CCNE2, CD83, CENPA, CLIP1, DENND11, DHRS13, DHRS9, FAM111A, FOXO3, GBP7, GSE1, H4C3, HECA, HMGCS1, INSIG1, KIAA0930, MAP1LC3B, MAT2A, MEF2A, MMD2, N4BP2, NAV3, OPN3, PCF11, PTPRC, PTPRE, RGS16, RGS2, RSAD1, SAPCD2, SAT1, SUCNR1, TBXAS1, TCTN1, TENT5A, TIPARP, TNFAIP6, YWHAG

Column: ijn-8-2333.pdf-14-Unnamed_0
Genes (32): ARRDC4, AVPI1, CASP7, CCDC134, CDKN2AIP, CPEB4, CYB5R1, DEPDC1, DMC1, EVI2B, FAM89A, FICD, GPR84, H2AC18, KIF1B, LIMK2, LRP11, MASTL, NEFM, OSBPL6, PAG1, PARP16, PELI1, PELI2, PTX3, SDS, SERPINB8, SLC18A2, SLC2A3, TMEM154, TMEM9, VLDLR

Column: ijn-8-2333.nxml--Gene
Caption: 4 hoursTNFDDIT3DDIT4SESN2TXNIPE2F2PMAIP1GADD45ACASP8AP2TRIB3CHAF1BPRNPNFKBIAIRF1ATF3NAB1E2F8RELTNFAIP3EGR1RASSF1MOAP1ASNSZNF624PRKCEKLF6BTG1NFIL3PAK1DUSP6HSPA1AHSPA1BEIF4EBP1ARHGDIACCNE1TIEG/KLF10ADMCXCL10IRS2C20orf129/FAM83DTPX2DLG7/DLGAP5BUB1ASPMCCNB1KNTC2/NDC80PLK1CDCA8ZNF339/OVOL2CENPEKIF20AECT2KCTD9P2RX4CLIC4CCL3CCL4TNFAIP6HMGCS1INSIG1CCNE2TIPARPCCL3L1ATP2B1FOXO3AHECARSNKIAA1147N4BP2RGS16CCNB1IP1MAP1LC3BC6orf48MMD2CD83GBP7PTPRCC1orf56/MLLT11OPN3MAT2ATBXAS1KIAA0182PCF11FAM111AMEF2ADHRS13SUCNR1SAT1PTPRERGS2NAV3TCTN1RSAD1C1GALT1C1C9orf140C22orf9FAM46AYWHAGCENPADHRS9HIST1H4CEVI2BSTK6/AURKADEPDC1CASP7CCDC134PELI1HIST2H2AA3FICDCXorf34/TRMT2BNEFMARRDC4LIMK2CDKN2AIPAVPI1LRP11PARP16SLC18A2VLDLRDMC1KIF1BTMEM9FAM89APAG1PELI2TMEM154CYB5R1GPR84SLC2A3OSBPL6SDSMASTLCPEB4SERPINB8PTX3
Genes (126): ADM, ARHGDIA, ARRDC4, ASNS, ASPM, ATF3, ATP2B1, AVPI1, BTG1, BUB1, C1GALT1C1, CASP7, CASP8AP2, CCDC134, CCL3, CCL3L1, CCL4, CCNB1, CCNB1IP1, CCNE1, CCNE2, CD83, CDCA8, CDKN2AIP, CENPA, CENPE, CHAF1B, CLIC4, CLIP1, CPEB4, CXCL10, CYB5R1, DDIT3, DDIT4, DENND11, DEPDC1, DHRS13, DHRS9, DMC1, DUSP6, E2F2, E2F8, ECT2, EGR1, EIF4EBP1, EVI2B, FAM111A, FAM89A, FICD, FOXO3, GADD45A, GBP7, GPR84, GSE1, H2AC18, H4C3, HECA, HMGCS1, HSPA1A, HSPA1B, INSIG1, IRF1, IRS2, KCTD9, KIAA0930, KIF1B, KIF20A, KLF6, LIMK2, LRP11, MAP1LC3B, MASTL, MAT2A, MEF2A, MMD2, MOAP1, N4BP2, NAB1, NAV3, NEFM, NFIL3, NFKBIA, OPN3, OSBPL6, P2RX4, PAG1, PAK1, PARP16, PCF11, PELI1, PELI2, PLK1, PMAIP1, PRKCE, PRNP, PTPRC, PTPRE, PTX3, RASSF1, REL, RGS16, RGS2, RSAD1, SAPCD2, SAT1, SDS, SERPINB8, SESN2, SLC18A2, SLC2A3, SUCNR1, TBXAS1, TCTN1, TENT5A, TIPARP, TMEM154, TMEM9, TNF, TNFAIP3, TNFAIP6, TPX2, TRIB3, TXNIP, VLDLR, YWHAG, ZNF624
